Paper: PMC13781073
Gene lists read by software from the paper's tables and supplementary files (Rummagene). Names were converted to human gene symbols, whatever the organism studied; row order is not kept.

Column: mmc1.docx-3-Genes
Genes (6): CYP8B1, CYP7B1, NR1H4, CYP27A1, GPBAR1, CYP7A1
